Gene lists read by software from the paper's tables and supplementary files (Rummagene). Names were converted to human gene symbols, whatever the organism studied; row order is not kept.

Genes (20): ABCA7, BIN1, CASS4, CD2AP, CD33, CELF1, CLU, CR1, DSG2, EPHA1, FERMT2, INPP5D, MAPT, MEF2C, MS4A4A, NME8, PICALM, PTK2B, SORL1, ZCWPW1
Column: v1.xml-Table_2-Gene

Paper: PMC5432419
